Gene lists read by software from the paper's tables and supplementary files (Rummagene). Names were converted to human gene symbols, whatever the organism studied; row order is not kept.

Genes (146): ABCA7, AHDC1, AKAP5, AKAP9, ALMS1, ANK3, AP3B2, APC, APC2, APOB, APOBR, ASXL3, ATP7B, ATR, BAZ2B, BCL9, BDP1, BET1, BIRC6, BPTF, BRWD3, BSCL2, BSN, CCDC7, CDCA2, CDK13, CENPE, CFAP43, CHD2, CHD5, CHD7, CHD8, CHD9, CLIP1, CNTLN, COG5, CPSF4, CTR9, CTRC, DDX46, DHX57, DIDO1, DLG5, DMD, DNHD1, DOCK5, EEA1, EVC2, FANCI, FAT1, FAT4, FGD6, FGFR3, FLNA, FLOT1, FMNL2, FOXP4, FSIP2, GCN1, GLI2, GON4L, GRIP1, HERC2, HIP1, HMCN2, HUWE1, ITPR2, ITPR3, JCAD, KALRN, KANK1, KAT6B, KMT2A, KMT2D, KTN1, LAMB3, MACF1, MDC1, MIB1, MIB2, MPDZ, MXRA5, MYH8, MYLK, MYO15A, MYO5A, MYO5B, NAV3, NBEA, NCOA3, NCOR1, NCOR2, NFRKB, NRAP, OBSCN, OGT, OTOF, PARP12, PDCD11, PDS5B, PDZD2, PER3, PKD1, PLCL1, PLIN4, RAI14, RBP2, RELN, RGL2, RIOK1, RP1L1, RPA2, RUFY3, RYR1, RYR3, SAFB, SCN2A, SF3B1, SMC1A, SMC3, SNX9, SOX4, SPAST, SPEF2, SPEN, SUCO, SYNE2, SYNJ1, TACC2, TAGAP, TLN1, TLN2, TRPM3, TRUB2, TTC28, TTC3, TTF2, TUBGCP6, UNC80, USP9X, WIZ, YLPM1, ZEB1, ZFHX4, ZHX2, ZMYM4
Column: Table_1.XLSX-WA-07-Accession
Caption: A list of the proteins identified for each sample can be found in the **Supplementary Material**  Click here for additional data file

Genes (145): ABCA2, ACACB, ACBD3, ADGRV1, AHI1, AKAP4, ANK2, APC2, APOB, ARAP2, ARMC6, ASCC2, ASXL3, ATR, BAP1, BCL9, BICC1, BIRC6, BPTF, BTAF1, CDC42BPA, CECR2, CHD7, CHD8, CLIP1, CMYA5, CNOT1, COG4, CPAP, CROCC, CSPG4, CTRC, DIDO1, DOCK1, DOCK7, EIF3B, EOMES, EVC2, FAT2, FAT3, FNDC1, FOXM1, FRYL, GADL1, GBF1, GCC2, GCN1, GRIN1, HELZ2, HERC1, HERC2, HMCN2, HMGXB3, HNRNPM, HUWE1, HYDIN, HYOU1, INPPL1, ITPR1, KIF14, KNL1, LAMA1, LAMA3, LAMA5, MAGI3, MAP1A, MAP4, MDN1, MON2, MSH2, MSH3, MTCH1, MTCL1, MYH10, MYH3, MYH4, MYH7B, MYH9, MYO9B, N4BP2, NAV1, NAV2, NCOA6, NCOR1, NEDD1, NEO1, NOM1, NPTXR, NSD1, ODF2L, PACS1, PARD3, PCNA, PEAK1, PHC1, PHF14, POLR3A, POTEJ, PRSS16, PTPRB, RAI1, RAI14, RASAL2, RFX7, RGS3, RIDA, RIF1, RNPC3, ROBO2, ROCK1, RPA1, RTL9, RYR3, SMG1, SPEF2, SPEG, SPEN, SVEP1, SYCP1, TACC2, TAF1L, TANC2, TCF20, TCF7, TENM2, TET1, TIAM2, TLN1, TNPO2, TOX4, TPR, TRIM24, TRPS1, TRPV4, TTF2, UBR4, UBR5, USH2A, USP9X, USP9Y, UTP20, VCAN, XIRP2, XPO7, ZMYM3
Column: Table_1.XLSX-RS-14-Accession
Caption: A list of the proteins identified for each sample can be found in the **Supplementary Material**  Click here for additional data file

Genes (184): AADAT, ABI3BP, ACACB, ADGRV1, ALMS1, ALPK3, AMY2B, ANK1, ANK3, AP5Z1, APOB, APOBR, ARMC2, ASXL2, ASXL3, BAHD1, BCAR1, BCL9, BIRC6, BPTF, BRWD1, BSN, BTBD6, C2CD3, CDK5, CDT1, CENPC, CFAP251, CGNL1, CHD6, CKAP5, CLIC6, CMYA5, CNOT1, CNTRL, COL4A5, CUX1, DMD, DMXL2, DOCK1, ECPAS, EP300, EP400, EPPK1, FARP1, FAT2, FAT3, FBF1, FCGBP, FLNA, FLNB, FLNC, FOXA2, FRAS1, FREM2, FSIP2, GCN1, GLI3, HCN4, HECW1, HERC2, HK3, HMCN1, HNRNPM, HTT, HYDIN, ILDR2, INF2, ITPR3, JMY, KIAA1217, KIF11, KIF14, KMT2A, KMT2B, KMT2D, KNL1, KPNB1, LAMA1, LAMA3, LEMD3, LETM2, LRP2, LRRK2, LUZP1, MACF1, MAP1B, MAP4, MAPK8IP3, MDC1, MDN1, MECOM, MMAB, MPDZ, MRTFB, MSH2, MSH6, MXRA5, MYH11, MYH13, MYH14, MYH15, MYH4, MYH6, MYH8, MYLK, MYO5B, MYO9A, MYO9B, NAIF1, NBAS, NEK1, NHSL1, NOMO1, NPAT, NSD1, OBSCN, OBSL1, OGA, PALS1, PCLO, PDS5A, PDZD2, PKHD1, PLEC, POLR3B, POLR3F, PPP6R3, PREX1, PRPF3, PRRT3, PSMD3, PZP, QSER1, RFC1, RIDA, RIF1, ROR2, RP1L1, RPGR, RRBP1, RSF1, RUFY1, RYR1, RYR3, SCEL, SCN1A, SCN3A, SCN9A, SDK2, SERPINA1, SIK3, SLX4, SMC1A, SP1, SPECC1L, SPEN, SPNS1, SPTBN1, SVIL, SYNE1, SYNE2, TAF5, TANC1, TEN1, TET2, TEX15, TJP2, TPR, TRABD, TRPM2, TTC28, TTC3, TTI1, UBR4, UBR5, UNC80, UTP20, UTP3, VGF, WDR59, XRN1, YLPM1, ZBED6
Column: Table_1.XLSX-RF-10-Accession
Caption: A list of the proteins identified for each sample can be found in the **Supplementary Material**  Click here for additional data file

Genes (87): ABCA2, ABCC3, ALCAM, ANK2, APC, APOB, AVIL, BCR, BDP1, BIRC6, BRCA2, CABP1, CBL, CCNF, CFTR, CHD7, CLIP1, CNTLN, CROCC, CUX1, DMD, DNAH9, DOCK8, DSPP, E2F7, EEA1, ERCC3, ERCC6, EXPH5, FLNC, FRMD5, HERC1, HERC2, HMCN2, HYDIN, IPO9, ITIH1, ITPR2, ITPR3, KAT6B, KDM5A, KIAA1217, KIF7, KMT2A, KMT2D, LRP1, MERTK, MIA3, NAV2, NAV3, NBEA, NCOA2, NRIP1, NSD1, NUTM1, PALM3, PCDH9, PCLO, PLCH2, PLEC, PMS2, PREX2, RASA1, RIF1, ROBO1, RP1L1, RPGRIP1L, RYR2, RYR3, SAFB, SBF1, SDK1, SETD2, SKIC2, SRRM2, SVEP1, SYDE2, TACC3, TBL3, TET2, TOP2B, TPX2, TRRAP, UBR5, WDHD1, WDR33, WSCD2
Column: Table_1.XLSX-PA-15-Accession
Caption: A list of the proteins identified for each sample can be found in the **Supplementary Material**  Click here for additional data file

Genes (126): ACACA, ADAR, AFF1, AKAP9, ALS2, APC, ATRX, BCL9, BLM, BPTF, CAAP1, CASP1, CCDC8, CDCA2, CGNL1, CHD5, CHD7, CKAP5, CLCN3, CLIP1, CNGB1, CNTLN, CSMD3, CTRC, CUL9, DHX34, DNAH9, DOCK6, EMSY, EP300, FANCM, FAT3, FIS1, FLNA, FLNB, FREM2, FRYL, FSIP2, FSTL4, GBP5, GCN1, HERC1, HERC2, HMCN2, HUWE1, INSRR, INVS, IRGQ, JMY, KCNB2, KIF1B, KIF1C, KMT2C, KMT2D, LAMA1, LAMA5, LMTK3, LRBA, MACF1, MAML3, MAP1B, MAST4, MROH1, MSH2, MUC19, MXRA5, MYH14, MYH3, MYH6, MYH7, MYO15A, MYO1F, MYO3A, NCOA6, NFAT5, NUCB1, PARD3, PDS5A, PDZD2, PHF3, PKHD1, PLEC, PLPPR4, POLDIP3, POLR3A, PPP1R12A, PTPRB, RAD50, RBBP6, RBM20, RBP2, REV1, RGPD2, RGPD3, RIN1, RP1, RP1L1, RYR1, RYR3, SAMD9, SERPINA1, SGSM2, SPEF2, SRCAP, SUPT5H, SUZ12, SVIL, SYCP1, SYDE2, SYNE1, SYNE2, TACC2, TAF15, TAGAP, TDRD7, TET1, TLN1, TNIP2, TOP3A, TRIO, TRPS1, WHRN, XIRP1, ZFHX3, ZNFX1, ZZEF1
Column: Table_1.XLSX-MB-30-Accession
Caption: A list of the proteins identified for each sample can be found in the **Supplementary Material**  Click here for additional data file

Genes (139): ACTB, ACTG1, AFF4, AHCTF1, ALPK2, ALS2, ANK1, ANK2, APC, APOB, APOBR, ATG13, ATRX, BPTF, BRCA2, BRD4, BRPF1, C2CD3, CCNK, CCNL2, CDC42BPG, CDHR1, CHD7, CLIP1, CMYA5, COBL, DCC, DDX27, DHX40, DNAH9, DOCK5, ELOA2, EVPL, EXPH5, FAT3, FAT4, FLNC, FMNL2, FSIP2, FYCO1, GRIP1, HCFC1, HIP1R, IRS4, ITPKC, ITPR1, ITPR3, KDM3A, KMT2A, KMT2C, KMT2D, KSR1, KTN1, LAMA2, LAMC3, LRP1B, LYST, MED1, MMP9, MPDZ, MROH1, MTOR, MTSS1, MUC19, MYH11, MYH13, MYO9A, MYT1, NAV2, NBAS, NCOA3, NCOA6, NEO1, NOMO1, NUCB1, PALM2AKAP2, PARD3, PARD3B, PATJ, PBX1, PCNT, PDS5B, PDZD2, PHF12, PIF1, PIN4, PKD1, PLCL1, PLEC, POLR2A, POTEI, PPWD1, PRKDC, PSMD2, PTBP3, PTPRD, PTPRQ, RBBP6, RBM20, REXO1, RGPD3, RIMS1, ROR2, RP1L1, RPGR, RRBP1, RSBN1, RTTN, SCN3A, SECISBP2L, SETD5, SGO2, SND1, SNX2, SPART, SPEF2, SRCAP, SRRM2, SYNE2, SYNJ2, TACC2, TDRD1, TENM3, TIAM1, TLN1, TLN2, TNIK, TOM1, TRIO, TTBK2, TTC28, UBE2O, UBR4, UBR5, WDR87, WIZ, XIRP2, ZFHX3, ZZEF1
Column: Table_1.XLSX-JM-28-Accession
Caption: A list of the proteins identified for each sample can be found in the **Supplementary Material**  Click here for additional data file

Genes (121): AKAP6, AKAP9, ANK3, ARAP2, ATRX, BCL9, BIRC6, BPTF, BSCL2, CHD6, CLIP1, CMYA5, CNGB1, CNTLN, CPNE7, CTR9, CTRC, DCAF6, DIP2B, DNMBP, DOCK1, DOCK2, DSPP, DVL2, EP300, EVC2, FAT1, FAT4, FHDC1, FLNA, FLNB, FREM3, FSIP2, FYCO1, GCC2, HERC1, HERC2, HK2, HK3, HMCN1, HNRNPM, HYDIN, IDE, ITPR1, KDM6A, KIAA1217, KIF19, KIF5A, KMT2A, KMT2C, KMT2D, LAMA2, LAMB3, LMOD1, LRP1, MARK4, MDN1, MED14, MEPE, MMRN2, MROH6, MYH1, MYH2, MYH4, MYH7B, NASP, NCOA6, NEFM, NEMF, NFRKB, NIPBL, NLE1, NPHP3, NSD1, NUFIP2, OBSCN, OTOL1, PARD3B, PATJ, PCM1, PDS5A, PGM5, PIF1, PKD1, PLCL2, PLEC, PLIN4, POLR2A, RBM15, RERE, RGS12, RP1L1, RPAP1, RUFY4, RYR1, RYR2, RYR3, SAMD9, SBNO2, SCN9A, SDK1, SLTM, SPEN, SRRM2, STAB1, SYNE2, TDRD1, TET2, TLN2, TRIO, TRRAP, TTBK1, TTC16, TTC28, UBR4, UBR5, URB2, WASF3, WDR36, WDR59, WWC3
Column: Table_1.XLSX-JC-24-Accession
Caption: A list of the proteins identified for each sample can be found in the **Supplementary Material**  Click here for additional data file

Genes (122): ABCA2, ABCA5, ABCC3, ABCC4, ACTN2, ADAM12, ADCY5, ADGRV1, ANK3, APC, APOB, ARFGEF2, ATAD5, ATXN10, AUTS2, BAZ2B, BICD2, BRCA2, CCDC88C, CDCA2, CHD6, CHFR, CIC, CTDP1, CTR9, DCDC2, DDX50, DHX38, EP300, ERCC5, ETV3, EXD2, FAT1, FAT3, FSIP2, FYCO1, GCN1, GOLM1, GON4L, GRIA3, HERC2, HMCN1, HMCN2, HUWE1, IL16, ITPR1, ITPR3, KANK3, KDM5A, KIF3C, KIF5A, KMT2A, KMT2D, KMT2E, LAMA2, LMOD3, LRP2, LTBP1, MADD, MAST4, MDC1, MED12, MON2, MSH3, MTCL1, MYH1, MYH14, MYH15, MYH2, MYH4, MYH6, MYH7B, MYO15A, NAV1, NAV2, NCOA3, NCOA6, NEK4, NHS, NIBAN1, NIPBL, NLGN3, NR1D2, NRK, OTOF, PALM3, PCLO, PDZD2, PEAK1, PLEC, PPM1D, PPP1R13L, ROBO1, RPRD2, RPTOR, RRBP1, RTL9, RYR1, RYR2, SERPINA1, SETD5, SP100, SPAG1, SPEG, SPEN, SPTA1, SVEP1, TACC2, TAF1, TANC2, TDRD6, TGM1, TMF1, TNIK, TPR, TTK, UHRF2, WNK2, WWC2, ZAN, ZBED4, ZFPM2
Column: Table_1.XLSX-IH-18-Accession
Caption: A list of the proteins identified for each sample can be found in the **Supplementary Material**  Click here for additional data file

Genes (130): AASS, ADAM2, ADCY1, AKAP9, ALMS1, ANK2, ANK3, APTX, ASXL3, ATF7IP, ATP7A, ATP7B, ATRX, ATXN2, BDP1, BEND2, BIRC6, BRCA2, BSDC1, CASP7, CCAR2, CDK13, CENPE, CHD6, CLIP1, COG3, COPG1, CPNE9, CROCC, DENND2B, DHX8, DIDO1, DNAH9, DNHD1, DOCK1, EFCC1, EGLN1, ESPL1, EXPH5, FAT2, FAT3, FBXO10, FCGBP, FLNA, FLNB, FLNC, GCN1, GLI2, GMIP, GPSM1, HDX, HERC1, HMCN1, HMCN2, HNRNPM, HNRNPU, HYOU1, ITPR3, JCHAIN, KCNB1, KDM2A, KIF14, KIF7, KMT2C, LRP1, LRP1B, MAML3, MAP4, MARF1, MXRA5, MYH2, MYH3, MYH7, MYH9, NAT10, NAV1, NAV2, NCOR2, NDC1, NFAT5, NIN, NOP56, OBSCN, OBSL1, PAX6, PAX8, PDE1C, PDE3B, PDE6C, PDS5A, PHC2, PHF3, PIGR, PLEC, PPIP5K2, PRKDC, RBP2, RP1L1, RYR1, RYR2, SCN9A, SERPINA1, SETX, SGO2, SLK, SMG1, SOX3, SPART, SPEF2, SPEN, SSH1, STAG2, STRN, SYMPK, SYNE2, TAB2, TACC2, TDRD3, TENM3, TEX2, TGM3, TIAM2, TLN2, TRPM6, TULP4, TUT4, UBR4, UTY, XPO1, ZEB2
Column: Table_1.XLSX-HW-26-Accession
Caption: A list of the proteins identified for each sample can be found in the **Supplementary Material**  Click here for additional data file

Genes (137): ABCA3, ABCB4, ACACB, ADGRV1, AFF3, ANK2, ANK3, ANO8, APOB, ASXL2, ATG2B, ATM, ATP7B, BBS10, BCL9, BIRC6, BLM, BRCA1, BRD8, BSN, CENPE, CIC, CLIP1, CNTLN, CNTN4, COL4A5, CROCC, CTRC, CUX2, DCTN2, DDX42, DMD, DNM1L, ELMO3, EVPL, EXPH5, FAT2, FBF1, FBN1, FBXW8, FCGBP, FGD5, FGD6, FLNA, FLNB, FLOT2, FMN2, FREM2, FRY, FSIP1, HACL2, HBS1L, HERC2, HMCN1, HMCN2, HUWE1, KALRN, KDM3B, KIF14, KMT2A, KMT2B, KMT2D, LAMA1, LAMA2, LAMA3, LAMC2, LMOD3, LRP5, LZTR1, MACF1, MAP1B, MAP4, MAST4, MCM10, MDN1, MPDZ, MROH7, MSRB2, MTG2, MTOR, MXRA5, MYH13, MYH2, MYH4, MYO16, MYT1, NAV1, NCOR1, NEK1, NIN, NOL8, NUP98, OBSL1, PARVA, PCLO, PCNT, PDZD2, PHC1, PI4KA, PLEC, PLPPR4, PPM1G, PRG4, PTPRA, PTPRE, RBM20, RBP2, RIC3, RP1L1, RREB1, RYR2, RYR3, SAFB, SCN5A, SLC24A1, SLK, SPTBN1, SURF4, SYCP2, SZT2, TACC2, TANC2, TBX3, TDRD3, TDRD9, TESK1, TIAM2, TLN1, TLN2, TNIP1, TTC3, UBN2, UBR4, WDFY4, WDR87, XIRP2, ZFHX3
Column: Table_1.XLSX-GB-27-Accession
Caption: A list of the proteins identified for each sample can be found in the **Supplementary Material**  Click here for additional data file

Genes (147): ABCC9, ADCY6, ADGRV1, AMER3, ANK2, ANK3, ANO8, APC, APOB, ARFGEF2, ASXL3, ATAD5, ATM, ATP7B, BCL9, BIRC6, BRCA2, BRIP1, CENPF, CHD3, CLIP1, CNGA1, CPAP, CROCC, CSMD1, CTRC, DGKD, DGKH, DIDO1, DLG1, DNM1L, DOCK2, DOCK6, DSPP, EHBP1, FAT3, FREM2, FSIP2, FYCO1, GCC1, HERC2, HIF1A, HJURP, HNRNPM, HUWE1, HYDIN, ISYNA1, KAT6A, KCNU1, KDM3B, KIF15, KMT2D, LAMA4, LAMA5, LEMD3, LRBA, LRP1, LRP2, LRRC7, MAML2, MAST2, MAST4, MCM10, MDN1, MPDZ, MSH6, MTCL3, MUC19, MYH10, MYH11, MYH13, MYH14, MYH3, MYH4, MYH6, MYH7B, MYH8, MYLK, MYO6, MYO9A, MYOM1, NAV2, NCOA3, NCOR1, NCOR2, NEK1, NFXL1, NIPBL, NOP2, NPAS3, NRP1, NSD1, OBSCN, OPLAH, PCDH9, PCLO, PDS5B, PDZD2, PEG3, PHIP, PLCB4, PLCL1, PROM2, RBM10, RBM23, RFC1, RREB1, RTN2, RYR1, SEMG1, SF3B1, SLC67A2, SLX4, SMC1A, SMC1B, SMC4, SMG6, SPEN, SPTA1, SPTBN1, SRCAP, STAB1, SYNE1, SYNE2, TACC2, TAF4, TDRD6, TICRR, TLN1, TLN2, TNKS, TNXB, TPD52L2, TRIP12, TRPM1, TRPM4, TRPS1, TSC1, TTC34, TXLNB, UBR4, UBR5, WDFY4, WNK2, ZC3H4, ZFHX4, ZZEF1
Column: Table_1.XLSX-EL-16-Accession
Caption: A list of the proteins identified for each sample can be found in the **Supplementary Material**  Click here for additional data file

Genes (168): ABCA1, ABCA9, ADNP, AKAP9, ALK, ANK3, AP3B1, APOB, ARID2, ARX, ASXL1, ASXL2, ATAD5, ATP7A, BCL9, BCR, BRCA2, BRWD1, CCDC88A, CENPE, CENPF, CEP97, CHERP, CKAP5, CLCN1, CLIP1, CMYA5, CNGB3, CNTD1, CNTLN, CPAP, CREG2, CROCC, CSPG4, CTRC, CUX1, DAB2, DCP1B, DDX41, DDX42, DIP2C, DNAH9, DRC5, DSCAM, E2F7, ELP1, EP400, EPHA5, EVC2, FAT1, FAT3, FAT4, FRY, FRYL, FSIP2, GCC1, GCN1, GLE1, HERC1, HERC2, HMCN1, HMCN2, HYDIN, IGFN1, IL16, JADE3, KANK1, KDM5C, KDM6B, KIF14, KMT2A, KMT2B, KMT2C, LAMA3, LAMA4, LAMC3, LRCH2, LRP1, LRP2, LRRN1, LYST, MACF1, MADD, MAGI1, MDN1, MOCOS, MORC3, MPDZ, MROH5, MRTFA, MXRA5, MYH11, MYH13, MYH4, MYH7, MYH7B, MYH8, MYO15A, MYO6, NAV1, NAV2, NCOA2, NCOR1, NEFH, NIPBL, NUMA1, OBSCN, PARD3B, PARP12, PCLO, PCNT, PDS5B, PDZD2, PECAM1, PHC1, PKD1, PLCD4, POLK, POLR3A, PRKDC, PTPRB, PTPRG, RBP2, RIF1, RP1L1, RRBP1, RTTN, RYR1, RYR2, RYR3, SALL1, SAMD9, SECISBP2L, SLK, SMG1, SOCS5, SPTBN1, SRCAP, SRRM2, SUGP2, SYCP2, SYNE1, SYNE2, TACC2, TENM2, TENM3, TENM4, THADA, TLN1, TPBGL, TPO, TPR, TRIM24, TRIO, TRRAP, TSC2, TTF2, UACA, UBE4B, UBR4, UBR5, VWA8, WDFY4, WDR11, WRN, XIRP2, ZFHX3, ZFHX4
Column: Table_1.XLSX-DL-29-Accession
Caption: A list of the proteins identified for each sample can be found in the **Supplementary Material**  Click here for additional data file

Genes (111): ABCA3, ABCA7, ACADL, ACBD3, ACSS3, ADGRV1, AIFM1, ANK2, AP4B1, APOBR, ASAP1, ASH1L, ASXL2, ATP7A, BRD8, CARD6, CDKL5, CENPF, CHD2, CHD3, CHD9, CKAP5, CLMN, CMYA5, COBL, CTRC, CUL9, DAPK1, DCP2, DCTN1, DGKI, DMD, DSCAM, FAT1, FAT3, FAT4, FREM2, GCN1, HERC2, HIF1A, HIRA, IBTK, INSRR, ITPR1, ITPR2, JMY, KCNH2, KDM5C, KIF11, KIF14, KMT2A, KMT2B, KMT2C, KNL1, LAMA2, LATS2, LMTK3, LRIG1, LRP2, LYST, MACF1, MAP1S, MDN1, MED23, MSH2, MTUS2, MYH11, MYH13, MYH14, MYH2, MYH4, MYH6, NAV2, NCOA6, NDEL1, NOM1, NOMO1, NRIP1, NUMA1, OBSCN, PALLD, PBRM1, PCLO, PCM1, PDIA6, PLCL1, PLOD2, PROX1, PTPRQ, RBP2, REST, RRP1B, RYR1, RYR2, RYR3, SGIP1, SLIT1, SUGP2, SYNE1, TCF20, TEP1, TOP2B, TRAK2, TRRAP, TTBK2, USP18, WBP11, WDFY3, WDR70, WDR81, ZDBF2
Column: Table_1.XLSX-DG-05-Accession
Caption: A list of the proteins identified for each sample can be found in the **Supplementary Material**  Click here for additional data file

Genes (112): ADGRV1, ALPK2, ANK3, APC, ATP7A, BCL9, BCL9L, BIRC6, BNIPL, BPTF, CARF, CCAR2, CD34, CFAP46, CHD7, CILP, CKAP5, CLIP1, CNOT1, COPB1, CROCC, DCAF1, DHX8, DMD, DMXL2, DNAH9, DOCK2, EVPL, FSIP2, GLI2, H1-8, HERC1, HMCN1, HNRNPM, HTR5A, HUWE1, HYDIN, HYOU1, INF2, ITPR3, KHSRP, KIF27, KMT2D, KNL1, LAMA1, LAMA3, LAMA5, LAMB2, LRP1, LRP2, LYST, MADD, MAML1, MDN1, MPDZ, MSH2, MTCL1, MUC16, MYH13, MYO5B, MYO9B, NBAS, NCOA2, NCOA6, NCOR2, NEBL, NHSL1, NPAT, OBSCN, ODF2L, PCLO, PEG3, PER1, PKD1, PLCE1, PLCH2, PLIN4, PRKDC, PRPF3, PRR12, PSMD2, RBP2, RGPD2, RGS12, RNF40, RSF1, RTL9, RUFY2, SFPQ, SMC2, SPEF2, SPEG, SPTA1, STAB1, STAG1, SUN5, SYCP2, SYNE2, TEN1, TENM3, TLN2, TPR, TRIP12, U2AF2, UACA, UBE2O, VASP, VPS52, XIRP2, ZAN, ZEB1, ZFHX2
Column: Table_1.XLSX-CO-20-Accession
Caption: A list of the proteins identified for each sample can be found in the **Supplementary Material**  Click here for additional data file

Genes (130): ACACA, ACACB, AKAP9, AMBN, ANK2, ANK3, APC, APC2, APEH, ASPM, ASXL1, ASXL3, ATP6V1D, ATP7B, ATRX, BDP1, BFSP1, BORA, BRD8, CDK13, CGNL1, CKAP5, CLIC6, CLIP1, CNTLN, COL4A5, CTRC, CUX2, DHX8, DNAH9, DNHD1, DOCK8, DOT1L, EDC4, EIF3B, EP300, EPHB2, ERCC6, ESYT1, FAT1, FAT3, FGFR1, FLNA, FSIP2, GIT1, GOLM1, GP2, GREM1, GRHL1, HACL1, HAUS8, HERC1, HMCN1, HNF1B, HNRNPR, HYDIN, INTS8, JAK2, JCAD, KIAA1217, LYST, MACF1, MADD, MAP1A, MAPK8IP3, MAPT, MAST2, MCTP1, MDN1, MFN2, MTCL1, MYEF2, MYH11, MYH14, MYH2, MYH7B, MYH9, MYLK2, MYO15A, NAV2, NLRC3, NOP16, NRCAM, NUMA1, OBSCN, OTUD4, PACS1, PCGF3, PEAK1, PEAR1, PKD2, PKHD1, PPP1R12B, PRR12, RAB44, RAI1, RAPH1, RBP2, RLF, RP1L1, RRBP1, RUSC2, SACS, SALL3, SATB2, SCEL, SCRIB, SETX, SKOR1, SPAG9, SPART, SRRM2, STRBP, SVIL, SYCP1, SYT9, TACC2, TEX2, TLN1, TLN2, TUBGCP5, UBR3, UBR4, UBTF, UNC80, VCAN, WDFY3, WDR26, WDR64, XIRP2
Column: Table_1.XLSX-CK-04-Accession
Caption: A list of the proteins identified for each sample can be found in the **Supplementary Material**  Click here for additional data file

Genes (190): ACACA, ACADM, ADGRV1, AKNA, ALMS1, ALPK3, ANK2, APC, ASH1L, ASPM, ATM, ATP7B, BAG3, BAZ2A, BCL9, BCOR, BIRC2, BIRC6, BRCA1, BSN, CCDC8, CCDC88C, CENPE, CENPF, CFTR, CHD3, CHD6, CHL1, CILP, CKAP5, CLIP1, CMYA5, CNTLN, CNTRL, COPB1, CRHR1, CROCC, CSMD3, CSPG4, CSTA, CTRC, CUL7, CYTH3, DACH2, DCC, DCP1A, DNHD1, DNMT1, DOCK8, DPYD, DSPP, EIF3C, ELOA2, ELP1, EP300, EP400, ESYT1, EXPH5, FAAH, FAS, FAT1, FAT2, FAT3, FAT4, FGD5, FHAD1, FHOD1, FLNC, FMNL1, FSIP2, FTCD, FUBP1, GCC2, GNL3L, GRIP1, GUCY2C, HADHA, HMCN1, HNRNPM, HUWE1, HYOU1, ITPR2, KALRN, KAT6B, KCNC3, KDM5A, KIF7, KMT2A, KMT2C, LAMA3, LAMA4, LAMA5, LEO1, LRBA, LYST, MACF1, MAGI3, MAP1A, MARF1, MCM4, MDC1, MDN1, MET, MIB2, MPDZ, MSH3, MTUS2, MUC19, MYH10, MYH13, MYH9, MYO15A, MYO6, MYO9B, NAV1, NCK2, NCOA1, NCOA2, NCOA6, NCOR2, NEO1, NLRC3, NOL8, NRCAM, NSUN7, OGT, OTOF, PDZD2, PERM1, PKP4, PLCL1, PPIP5K2, PPOX, PREX1, PRKDC, PTCH2, RBBP6, RBP2, RPN2, RTCB, RTTN, RUFY2, RYR1, RYR2, RYR3, SACS, SCN3A, SDK2, SFTPD, SLC12A1, SMG6, SON, SPEN, SRRM2, STOX1, SUPT6H, SYMPK, SYNE1, TACC2, TADA2A, TDRD1, TEP1, TERT, TET1, TIE1, TLN1, TLN2, TLX1, TMF1, TNK2, TOP2A, TPR, TRIO, TTBK2, TTC28, UBN2, UBOX5, UBR4, UNC80, VASH2, VEPH1, VWF, WDFY3, WDR62, WDR81, WDR87, XPOT, YLPM1, ZC3H4, ZFHX2
Column: Table_1.XLSX-CA-21-Accession
Caption: A list of the proteins identified for each sample can be found in the **Supplementary Material**  Click here for additional data file

Genes (146): ABCA1, ABCA4, ABCA7, ABCC12, ADD1, ALMS1, ALPK2, ANK2, APOBR, ARFGEF1, ASH1L, ASXL3, ATG2B, ATP9A, BDP1, BICC1, BIRC6, BMP2K, BRDT, BSN, C2CD3, CAPS2, CCDC88A, CDHR2, CENPE, CENPF, CHD7, CIITA, CLCNKB, CLIP1, CMYA5, CNGA1, CNOT1, CSMD3, CTBP2, CUX1, DAG1, DENND2B, DIS3, DNHD1, DOCK7, E2F7, EP400, EPG5, ERC2, ESPL1, ETAA1, EVI2A, EVPL, EXPH5, FAT3, FAT4, FHOD1, FHOD3, FREM2, FSD2, FSIP2, GCC2, GON4L, GPHN, HADHA, HERC2, HMCN1, HTT, ITIH1, JAK2, KAT6B, KIAA1217, KIF4B, KMT2A, KMT2C, KMT2D, KMT2E, LAMA1, LAMA2, LPIN1, LSR, MACF1, MAGI2, MAML2, MAST2, MCM2, MDC1, MDN1, MED1, MON2, MSH2, MTCL2, MTOR, MUC16, MUC19, MYH1, MYH11, MYH15, MYH6, MYO15A, MYO9A, NCOA7, NEFM, NEK1, NETO2, NIPBL, NPAT, NUMA1, NUTM1, OBSCN, PALM, PCM1, PLCE1, PLEC, POSTN, PREX1, PSMD3, PTPRE, PTPRF, RBBP6, RBP2, RRBP1, RYR2, RYR3, SACS, SAXO6, SCN1A, SERPINA1, SETX, SF3A1, SHPRH, SMG7, SOS1, SRCAP, STAG2, SYDE2, SYNE1, SYNE2, TAF1, TBC1D32, TEP1, TLN1, TLN2, TNIK, TOP2A, TPR, TRIO, TRPM1, TUT4, UBR5
Column: Table_1.XLSX-BL-23-Accession
Caption: A list of the proteins identified for each sample can be found in the **Supplementary Material**  Click here for additional data file

Genes (161): AASS, ABCA3, ABCB8, ACE, ADCY8, AGO4, AKAP6, ALMS1, ANK1, APC, APOB, ASB9, ASCC3, ASH1L, ASXL1, ATAD5, ATRX, BAZ1A, BAZ2B, BCL9, BPTF, BRWD3, BSN, CCS, CDK12, CDKL5, CFAP46, CHD4, CHD6, CLIP1, CMYA5, CNTLN, CNTRL, CSTF3, CTR9, CTRC, DCTN1, DDHD1, DECR2, DMD, DNAH9, DQX1, DSPP, EGF, FAS, FCGBP, FLNB, FSIP2, FSTL4, GCN1, GNAS, GPRASP2, GPRIN3, GRIK2, GRM1, GTSE1, HERC1, HMCN2, HTT, INF2, IREB2, IRS4, ITSN1, IWS1, KALRN, KANK4, KCNH2, KCNH8, KDM5D, KIF14, KIF19, KIF5C, KMT2A, KMT2B, KMT2C, KNTC1, LMOD3, LRP1, LRP1B, LRP2, MACF1, MAGI2, MALT1, MAP6, MAST3, MAST4, MBD5, MCCC1, MCPH1, MMRN1, MPDZ, MUC19, MYH10, MYH13, MYH14, MYO15A, MYO9B, MYOF, NBR1, NCOA6, NCOR1, NF1, NHS, NOMO2, NRAP, OBSL1, OCRL, PCF11, PCNT, PHGDH, PIBF1, PLCE1, POLR2A, POTEG, PROB1, PRSS2, PTPRB, RBM20, RGPD2, RIF1, RIN1, RIPK4, RNF20, RRBP1, RREB1, RSF1, RTL1, RTN4, RUSC2, RYR1, SAMD9, SCN9A, SMG1, SON, SPART, SRBD1, SRCAP, SRP54, STAB1, SYNE1, SYNE2, TACC2, TAF1L, TDRD3, TET2, TGS1, TLN1, TMC3, TOP2B, TP53, TP53BP2, TRIO, TRMT1, TRPS1, TXLNB, UBR4, WAPL, WDFY3, XIRP1, ZFHX4, ZFYVE28
Column: Table_1.XLSX-AS-22-Accession
Caption: A list of the proteins identified for each sample can be found in the **Supplementary Material**  Click here for additional data file

Genes (152): ABCA1, ABCC4, ACBD3, ADAR, ADGRV1, AKAP6, AKNA, ALMS1, ANK3, ANO8, APOB, ARMC5, ATAD5, ATRX, BCL9, BIRC6, BPTF, BRWD3, CARD6, CBY2, CD22, CDC5L, CENPF, CFAP43, CFAP46, CHD2, CHD3, CHD7, CHD9, CKAP5, CNTLN, COBL, CPT2, DCTN1, DDHD1, DDX46, DMD, DMXL2, DNAH9, DNHD1, DPYS, ECPAS, EHBP1, ENO4, EPHA3, FAT1, FAT3, FLNA, FLNB, FLNC, FSIP2, FYCO1, GCC2, GLI3, HMCN1, HMCN2, HSPA9, IRS4, ITIH3, KDM2B, KIAA1217, KIF5B, KMT2D, LAMA1, LAMB3, LCOR, LRBA, LRIG1, LRP1B, LYST, MACF1, MAML2, MAP1A, MAST4, MDN1, MEI1, MIA3, MLH3, MSH2, MUC19, MUC4, MYEF2, MYH1, MYH10, MYH11, MYH13, MYH14, MYH15, MYH2, MYH6, MYH8, MYO9B, NAB1, NAV2, NAV3, NCOA3, NCOA6, NHSL1, NIPBL, NKTR, NLRC5, NPHP3, NSD1, NUMA1, PATJ, PCLO, PCP2, PDE5A, PDS5A, PHF13, PLB1, PLCH2, PLIN4, POTEB, PTK2B, PUS7, RCOR1, RFX5, RGPD2, RIF1, RNF17, ROBO2, RRM1, RTL9, RUSC2, SASH1, SF3A1, SMC1A, SPEN, ST18, STAB2, SUPT6H, SVIL, SYK, SYNE1, TACC2, TENM2, TERF2, THADA, TLN2, TNIP1, TNXB, TOP2B, TPR, TRIM3, TRRAP, TTC7B, WDR19, WNK2, ZEB1, ZFHX4, ZMYM4
Column: Table_1.XLSX-AL-03-Accession
Caption: A list of the proteins identified for each sample can be found in the **Supplementary Material**  Click here for additional data file

Genes (42): ANK2, ANK3, APC, APOB, BCL9, BIRC6, CHD7, CKAP5, CLIP1, CMYA5, CNTLN, CTRC, FAT1, FAT3, FSIP2, GCN1, HERC2, HMCN1, HMCN2, KMT2A, KMT2C, KMT2D, MACF1, MDN1, MPDZ, MYH13, MYH14, MYO15A, NAV2, OBSCN, PDZD2, PLEC, RBP2, RP1L1, RYR1, RYR3, SYNE1, SYNE2, TACC2, TLN1, TLN2, UBR4
Column: fnut-07-595905.nxml--Accession
Caption: in at least 60% of the samples with the same diet (proteins listed in **Table 1**)  Frequency of host proteins found in at least 60% (n = 6) of at least one of the diet groups and corresponds to the Venn diagram in Figure 2BFound in ≥ 60% of RDA and 2RDA samplesCEL3ACO7A1CLIP1FAT3TACC2CO2A1DYSTFound in ≥ 60% of RDA and ≤ 60% of 2RDA samplesBD1L1BIRC6KMT2DK1109APOBHMCN1TLN2ANK2HMCN2NAV2KI67PLECCHD7Found in ≥ 60% of 2RDA and ≤ 60% of RDA samplesFSIP2AHNKVP13CCTRCRYR1BCL9MACF1DYHC1HERC2KMT2AMDN1RYR3SYNE2TLN1UBR4ZN469CNTLNOBSCNSTAR9DYH8SYNE1ANK3CO3A1APCCBPCOOA1MYH13RBP2RP1L1ANKH1CMYA5CO6A5GCN1LKMT2CMPDZPDZD2TCOFAKP13CKAP5FAT1MYH14MYO15TRIPBDYH17

Paper: PMC7838370
